Paper: PMC8261128
Source: Rummagene, which extracts columns of genes from supplementary tables. Genes are given as human symbols even where the study used another organism, and not in the table's order.

Column: Table_10.xlsx-Sheet1-Supplementary_Table_10_List_of_mRNA_correlated_with_NRP1_based_on_the_expression_data_extracted_from_the_26_urinary_tract_cancer_cell_samples_of_CCLE
Caption: of 445 genes were positively and 433 were negatively correlated with NRP1 expression ( **Supplementary Table 10**)  Click here for additional data file
Genes (780): FAM25C, CFAP20DC, GLTP, CSGALNACT2, SP6, SH3D19, IRF6, TMEM9, RDH13, RAB24, SIRT4, IGSF9, ARSK, GRHL2, REEP4, ST6GALNAC2, TNS4, PXDN, KRT16, WEE1, CRB3, PDGFRB, GLIPR2, TTC9, DOCK11, MYBL1, LIMK1, TGFB3, ALS2CL, FTL, KIAA1191, IL6, KLF12, SCRIB, SMOX, DSP, SERINC5, ESRP1, DBN1, ARMCX2, PSCA, LLGL2, RTN4RL2, TMSB10, ACOXL, CXCL16, MYO6, SYT8, HSH2D, ZBTB18, DGKA, VCF2, NMT2, ZHX2, RARA, SSH3, NEFM, RGS4, C1R, PKIG, KCTD17, ANXA5, LPAR1, HCFC1R1, GFUS, SEMA6B, ZNF704, CAPN1, DAB2, SGCB, CREM, APBB1, DHRS2, COLEC10, PAX8, SCN1B, JADE1, DAPK3, AKR1B1, GLI1, COL4A5, FICD, CCDC40, IDI1, RBMXL1, ZC4H2, SPRR3, CGNL1, MAPK8IP1, LAD1, ERG28, TIAM1, TIMD4, STMN3, GPR173, FZD5, RAB15, RAB29, MAP3K7CL, MAP1B, VCAN, ALPK2, SLC30A4, MAGED1, ZNF214, AXL, BAIAP3, GJB3, SOD2, HID1, LIPT2, STK26, FGFRL1, HMGN5, SLC6A16, OGFRL1, RAB17, AFDN, CKAP4, ALDH1L1, CEP170, TMBIM1, TMEM205, PIP4K2A, MYL6B, SQLE, TNNT1, DISP1, MRC2, MTCL3, ACOX1, NPHP1, SYNPO, SDSL, TBXAS1, NHERF2, ATP2A2, RBMX2, RASEF, ANO9, UBTD1, PRSS16, PHF11, TTC28, ATG9B, NECTIN3, ATP6V1B1, ASCL2, IL12A, CSTA, PLCB4, SH3PXD2A, IFI27L2, CDH2, VWA1, KIRREL1, FGFR1, LRATD1, PDZD8, TPD52, BIN1, RRAS2, MARVELD3, HIPK2, KLHDC8B, SLC52A3, IL17RE, PLEKHF2, TASP1, TP53BP2, TGFBR3, CAB39L, DDIT4L, NIBAN1, PRICKLE3, CRACDL, BCORL1, GLRX5, IL6ST, FRMD5, NHLRC1, AIDA, HCAR3, ZNF552, ABCB10, CTNND1, STIM1, ARFGEF1, SRSF5, ARHGDIB, STYK1, CSF1, SRPK1, VGLL1, IVL, CDS1, IFFO1, HKDC1, FMNL1, PHLDB1, STX11, FAM241A, RAI14, UPK1B, MPZL3, CAPN8, PSMB7, OVOL1, SLC5A6, AGPAT4, PMP22, TDG, CCSAP, NRP1, DSC2, PPM1M, GJB5, TWF2, PTPRU, ANKS3, EPPK1, ZNF503, SNCG, ERFE, CYP4B1, BLVRA, MEX3B, ARHGEF25, TOX, STX2, ZNF488, CHMP4C, ST14, TRPV6, LRRC1, UAP1L1, ARHGAP30, FGFR3, PRSS8, CPNE3, CUTA, PRTFDC1, MAB21L3, PLK2, MAP3K4, FAAH, NECTIN4, P3H3, DAPP1, DCBLD2, SNF8, PYM1, IFT38, KDF1, FAM169A, NXPE3, PROB1, MTA3, MKNK1, LRRC49, KCNK2, SOWAHA, PRAF2, DSEL, HECA, RTL8A, ZSWIM6, PRICKLE1, CLDN4, MAPK11, ACSL3, METRN, FBXO21, LRG1, ZNF551, DENND5B, DENND2D, HOXC8, ASPHD1, TSPAN4, CDC50B, HOXB9, IGFN1, F2R, VEGFC, CNKSR1, NR2F6, ZMAT5, SPRR1A, ZCCHC18, TESK2, DNM1, CDK6, IL4R, KIFAP3, CNPY4, ABAT, IL17D, DNAJC1, LRRC61, FAM171A1, BICD1, ELFN2, P4HA2, MPZL2, RAB5B, SLC25A53, TRAK1, RNF130, MSRB3, TMPRSS13, S100A14, PROM2, SLC49A4, SLC29A4, NREP, PDE1C, SIRPB2, XG, CD44, TRIM46, MROH1, TMEM184A, HEMK1, CNTNAP1, PDGFC, TGS1, HOXA4, INSYN2B, TUBA1A, BNC2, SPOCK1, ADAMTS3, ACOT11, RTL8B, SYDE1, ABI3BP, ZNF813, SPIDR, GM2A, ITSN2, ANK3, AK1, RBBP8NL, BTN2A2, EIF4E3, SOAT1, CLCA2, RNF223, PAPPA, GTF2B, TNNI2, P2RY2, JMJD6, EGLN3, NME7, LARGE2, RBMS3, ANXA6, RAB11FIP4, AUNIP, TTLL7, THRA, BLNK, IQANK1, RGS14, PRRG2, ANXA9, MAMLD1, TMEM40, GCNT4, ADORA1, SPINK5, GLMN, ADK, SAMD14, RASL11B, MYLIP, TINCR, PIERCE2, DENND1C, TCN2, ZNF304, PARP11, MFGE8, C1QL4, ARMCX6, RHOBTB2, MEIS3, IGSF3, PKP3, TET3, PPP2R2A, INPP4A, LPAR5, EXPH5, NCS1, LARP6, SACS, NTMT1, SLC25A29, TNS2, SYT16, ZNF543, GRHL1, DSTYK, SLC11A2, ZNF888, SH2B3, TRMT10C, SC5D, HAPLN3, DPYSL3, GLRB, TRPM4, KDELR3, ZBED3, ANXA8L1, SPHK1, DDI2, ARHGAP24, AK5, HPCAL1, TMEM255B, POU2F3, GULP1, IRAG2, KHNYN, MAP1A, LY6G6C, TNFAIP6, CYP2J2, POGLUT2, ASAH1, LRP11, PERP, SLC2A13, LRP12, SH2D3A, LGALS1, ZEB2, HOXC6, CPVL, GCH1, FXYD3, DOK7, MYRF, FRAT2, LIF, CALU, ESRP2, EML2, VASH1, FAM110A, SDC1, BICC1, FANCE, PRKD1, RMI2, SCG2, MMP24, UGT2B7, EMP3, CGN, ZNF385A, PLA2G2F, NTF4, KCNMB4, TFAP2C, TEAD2, ZNF845, ITGB3, PVR, LIMK2, NBEA, SYTL1, SEMA4A, MOB3B, B3GNT3, EVA1A, ALOX5, ASCC3, GRTP1, DOCK10, ERBB3, ARSJ, TMEM69, TMC7, SMARCD3, MARK1, PTPRJ, MYCL, TEAD3, PAPSS2, EPS8L1, LYPD3, ARHGEF16, HIBCH, DLX3, DNAJC22, PAK6, EMB, ADAMTS10, TRIM34, GPC6, REL, FERMT1, GNG11, DIXDC1, GRHL3, MYH14, VMA22, PRR7, PAQR8, SACK1B, C1orf116, COL18A1, PLEKHG6, MAB21L4, CAPNS2, CDH6, EIF2B5, PECR, CLMP, UPK2, GATA2, ZC3HC1, ARHGAP27, PRR15, PWWP2B, GLS, CPT2, SLC16A5, NIPAL2, VKORC1, KIFC3, HSD11B2, LYPD1, HIP1R, DLG4, THOC5, ETV1, CCN2, KANK2, IKZF2, RASA3, ZNF467, MMRN2, FGD1, KLHL4, ELF5, INO80D, NT5DC3, ZDHHC3, PGAP1, APLP1, TP63, NUBPL, ACKR2, TMEM63A, FMR1, BDNF, CAND1, EPN3, YWHAG, MAOA, YTHDC1, IFTAP, KCNN4, CASQ1, POF1B, SPTLC2, GDI1, CLDN23, MYO1D, SLC35A3, SLITRK6, KCNAB2, ZNF555, MELTF, RREB1, SOX13, MAP3K12, ZNF362, LNX1, CUL4B, PKN2, DCUN1D1, LIX1L, ACSL4, RAB25, WNK4, BRD3OS, S100P, CREB5, TNFSF9, CDC42BPG, CORO2B, CAVIN1, GMCL1, SEZ6L2, SNAI1, CCDC106, NYNRIN, CEP170B, MCM4, NKAP, ARHGAP32, CHN2, BMP2K, N4BP2, ADAMTS15, TNIK, PTX3, WWC2, TRIM29, NAT9, ZNF761, RAD51, UROD, GXYLT2, NAGPA, FZD2, CD320, WNT9A, C1QL1, CAMK1, PTPRG, TICAM2, PPP4R3B, MAST4, MICAL3, B4GALT4, DPYD, CROT, NHSL3, MAGED2, MGAT5B, OXR1, SMIM5, GPSM1, LOXL2, ERP27, DUSP11, C1orf21, TSPAN1, C1orf210, TNK2, MRPL55, AQP3, ST6GALNAC6, NBEAL2, PACSIN3, ZNF211, USE1, ESRRA, ACER2, TMEM268, SLC29A2, TIGD2, ADAP1, LDOC1, EXOSC1, MTMR10, TMEM125, B4GALNT1, EDIL3, EPHA1, HRH1, FDFT1, SACK1F, MAP7, TPST1, DYRK3, CCDC107, CTSE, HSCB, MGME1, ZFHX4, NAT1, CCDC74A, LYPD5, MST1R, SYDE2, SYCE1L, SIRPA, DICER1, MALT1, PRELID3A, FRS2, TEN1, GPX8, GALNT3, ELL2, CLTCL1, RNF115, N4BP3, UTRN, SOWAHB, ICA1, AMFR, C11orf52, HPGD, FASTKD2, OSR2, IL15, FSD1L, VCAM1, FAM229B, FGF2, LRCH2, DNAJB5, PRKCH, PTGFR, SNAPC2, ITPKA, MACF1, ZNF25, SMIM22, CCDC28B, PLA2G4C, FAM171A2, PRR15L, ANKS1A, GGCT, EVPL, KIAA0040, TBKBP1, PLOD3, TC2N, HES2, SLC4A8, SLC1A3, SYNE1, CUEDC2, CRYBG2, SLC7A2, ADI1, PRKCA, ZFP36L2, KATNAL1, RRAS, SLC35D1, FHOD3, SLFNL1, EXOC6B, LOX, ELF1, STARD9, TOR1B, ST3GAL2, PSD4, TACSTD2, PAM, MCF2L, GLB1L2, CERK, ABHD17C, RAB3IL1, RABGAP1L, BSPRY, SH3TC2, WDR41, MREG, TTLL1, GGT6, HIP1, ZNF530, OVOL2, RELN, NNMT, HSD17B7, GJB4, GRAMD1A, CD69, BICDL2, CDC42EP1, CD9, RTL8C, CNKSR3

Column: Table_1.xlsx-Differential_Data-Unnamed_11
Caption: The names of the repository/repositories and accession number(s) can be found in the article/ **Supplementary Material**  Click here for additional data file
Genes (1408): NMU, IL20RB, AKR1C2, CALD1, BLMH, C3, REEP5, FAM20C, GMFB, HYCC2, TMEM40, GJA1, TBC1D2, ACVR2B, SPIN2A, SERPINA1, ANXA1, ZFAND5, PAEP, RUMY4, INTS7, P3H2, ARID5B, ATF3, MTARC2, MAPRE1, CAPRIN1, TK2, ANKRD29, FOSL1, FLOT1, BACH1, SRSF3, DAZAP2, TAF10, BTN3A2, TOR1AIP2, TMEM50B, CD58, SUMF1, ZIC5, PLA2G12A, SAMD12, ADAMTS12, RIGI, EHD1, ZNF292, PDGFB, RCOR3, H4C9, CFB, CHMP3, ZNRF1, ASF1A, DUSP1, RRAGB, ECHDC1, ITGA5, ACOT2, EPM2AIP1, SYDE1, TOM1L1, NPY1R, RGPD4, TTC13, PCYOX1L, TGM4, RABGAP1L, PHLDB2, ANXA4, EPCAM, TRAM1L1, IDNK, CD47, TBC1D1, BRK1, ABCC3, TNFRSF9, HCAR3, TMTC3, ADAM10, GNPDA2, C1orf56, SMIM7, NIBAN1, BTN3A3, RAVER2, TRIOBP, G0S2, NFKBIA, PRTG, ARID3B, S100A2, PBK, EXTL3, RNASE4, KBTBD4, NFIL3, NEDD9, H4C16, PRSS23, WTAP, TBC1D7, ADIPOR2, POLE4, PHKA1, MSS51, DUT, SH2D2A, ENY2, MAP3K7CL, NRP1, VAMP4, TNFSF10, PARP9, CNTLN, NACC2, ZBTB41, MMP10, IL1B, OLR1, RRAGA, BBX, SCG5, OTUB2, GPSM3, BRMS1L, PHYH, MSRB3, UBE2L6, MCCC1, PDZD2, GPR176, CSF2, HOXD8, LGALS8, TRIM68, TSC22D2, DKK1, ZNF277, SLC20A2, PDE4A, CEP41, WSB2, DHRS1, STMP1, TRIM22, H4C11, UACA, ATAD2, CYP2J2, DENND1A, RCCD1, HARS1, POLD3, TMSB15A, SMAD1, UPP1, ADGRF5, POLM, RELA, FOXP3, ARHGAP18, H2AZ2, SAA4, RNF135, SLC2A4RG, FUT4, PTEN, FAABTP, RLIM, LEPROT, CYS1, GRHL1, DNAJA1, SMIM3, STAT6, BECN1, APH1A, CENPA, MLLT6, KANK2, KPNA1, GINS3, SQOR, SMC4, SMARCD3, TRIB1, LAMB1, SYTL2, ESCO2, NR2E3, TENT5B, PLCB1, SLC16A7, LRIG1, CDH5, RGPD5, ATP2C1, PIM1, NCBP1, TRIP6, CD276, DNAJC4, LGMN, NMI, PLSCR3, AREG, FHDC1, EGR1, SLC44A1, PIGB, BCCIP, ELK3, INTS6L, MTURN, CENPV, DSC2, LIF, LIMCH1, ATP5MK, C4orf46, FAM117B, OSBPL8, ARHGAP24, NUAK2, SNX5, CDK6, H4C13, PIK3AP1, COLGALT1, CXCL5, FBXW11, FBN1, BARD1, ANKFY1, TSC22D3, FOS, SOS2, NRBP2, FNDC3B, WWC1, PCDH1, HELLS, USP9X, GSDME, GPR107, EPB41L3, SAA2-SAA4, ASF1B, MGST2, ANKRD1, PABIR2, RHBDL2, PDP1, HS2ST1, MOXD1, TCEAL6, C8orf58, PTGFRN, GOLGA3, SLC37A2, LAMC2, CROT, PRKCA, UBASH3B, ST3GAL5, OGT, ATP1B1, TMEM68, RBP4, COL4A1, PPP1R9A, IVNS1ABP, HAUS3, COMMD3, MICB, CD69, TNFRSF1B, KLF10, SERF1A, ISOC1, SPAG4, RTTN, HADHB, CHN1, OSMR, ALDH3A2, PTPMT1, SERPINB8, LYRM2, DNAJB6, CYP1A1, CASP2, IDO1, SORBS1, CEP162, RPL22, GSAP, PANK3, RAB38, DYNC2H1, IFI27, HP1BP3, SUCLG2, MSMO1, RRAGD, RAB32, SIRPB1, FAM167A, EFEMP1, GSDMB, ECSCR, TGFB2, LEF1, LIG3, DRAM1, SLC7A2, CD9, GINS1, FLNC, TLCD4, IFIT3, ZBTB8A, CPD, IGF1R, AIG1, TMEM168, BCL2A1, MBOAT2, LTB4R, H4C14, ORAI3, SRPX, DHRS4, ZNF23, RALA, WFDC2, NCAPD2, PRP4K, PARP1, THBS1, ANKHD1-EIF4EBP3, CSTF3, SSC4D, SOCS1, C1S, KIF11, TMC6, IER5L, RBBP6, ADGRE1, TUSC1, GSTM3, BLOC1S1, TFRC, CPT1A, RFX5, TSPAN14, GRSF1, ATP5MG, TUBB2B, PCGF5, KMT2E, MLLT3, PGAP4, SHROOM2, MSANTD3-TMEFF1, RAC1, NGF, FER, MAMDC2, ZNF516, ETS1, RIMS2, INSIG1, NEURL1, TNFRSF11B, EDNRA, DPYD, VEPH1, CRIPT, GSPT1, TGFBR3, FBXO9, CASP1, RCBTB2, HLA-DPB1, SPRYD7, PLXNA2, CCL20, PSMB10, PNISR, ID3, SCD5, ETHE1, ODC1, MYZAP, RASL10A, SSX2IP, MKX, DDX21, EVI2A, CDKN1C, TSC22D1, CUL3, ZMYND11, PRMT2, SERPINB2, PVR, HOXA1, C1RL, N4BP2, ZNF726, H4C15, TMEM14A, ZNF367, RUMY1, CTHRC1, YRDC, TIMM23, FYRD1, MIMS2, FGF2, RGS20, EDN1, C14orf93, NUS1, ZXDC, CDKN2C, PMP22, PTBP3, NARS2, PDCD1LG2, SSPN, GGT1, ERGIC1, SEMA7A, ANK2, WARS2, DHFR, RNF14, COXFA4L3, TMEFF2, KIAA0930, TCEAL3, PSMB8, MCAM, PSME1, CEP15, MGST1, SC5D, DOT1L, MAP3K20, STAT2, LETMD1, PODXL, DECR1, CALHM2, TRIM13, CFAP45, SH3TC1, ACAT2, RAB11FIP1, IFFO2, ROR1, PKD2, NNT, FDFT1, PROS1, MMP9, SAT1, APOBEC3A, C1orf216, EN1, UBR5, IFNGR1, CHAC1, TCIM, CFAP251, JDP2, MTMR4, ANXA8L1, PREX1, H4C2, KDSR, HAPLN3, ADIRF, TNFRSF6B, SNRPA1, FOSL2, RAN, MRPL1, PATJ, KLHL15, CDK5R1, CUL4B, TXNRD2, RAP1A, C1R, RRM2, SFXN1, EGFR, SORT1, PRKD1, POU2F2, SRSF5, MPZL1, ARHGEF5, NEDD4L, TOP2A, CRYBG2, HIC2, IFIT1, EIF5A2, PIGY, ERLIN2, SDC2, ST7, CPA4, DUS2, SGTB, TMEM41B, DSG2, ABCC9, MRS2, TMEM41A, KIF20B, RIMS1, FBXW7, RHBDD1, LURAP1L, BAG4, MEST, HSD17B14, PLAT, DCAF6, RIN2, DDX60, HBE1, LSM5, EPB41L4B, IRAK2, IL6, H2AX, ANTXR1, GALNT1, GBP3, PDCD2L, DLX2, TRIM38, IL6R, MOB1A, BIRC5, TRIM34, VSIR, DUSP5, BMPR2, TIMP2, POMT2, COX20, ARL13B, COMMD4, FBXO4, MFF, ATL3, TNFSF15, CPOX, NPAS2, TUFT1, IGFN1, MCOLN3, LNPK, SLC2A14, ADA, CHD7, ZC2HC1A, SACK1D, SNAP25, IL17RC, CRADD, KIAA1191, SLC19A2, DENND6B, ALOX5AP, SUSD6, AMMECR1, MCM7, FBXO3, NAP1L1, ICMT, LETM1, SPARC, P2RY2, DLGAP4, SAMD4A, RND1, CISD2, DACT1, TGFA, SPINT1, LSS, TIPARP, LRP5, MSRA, POGLUT2, TRIM55, SAP30, NTMT1, SPIN2B, IFIT2, TRAF4, NR1D2, DCLRE1B, PRDM8, PARP3, STK17B, GPM6A, ATP9A, PPP1R21, TNC, CSF3, F2R, MFSD6, STX6, RHEB, SCARB1, MMP1, GALNT2, S100A4, HLA-F, ATP10D, ACTR8, NFATC2IP, TRIM7, TRIB3, NES, RGPD1, NPM1, ADH5, HOXB7, USP48, BAMBI, TNFAIP3, INPP4B, NREP, ARHGAP26, DHCR7, PLEKHA8, UGT8, SOS1, IFI27L2, TEAD4, USP13, SREBF2, ZBED1, ANKDD1A, ALDH1A3, CDK2, DNMT3B, SRM, NEO1, RSAD1, NABP2, HIGD1A, ZNF804A, WASHC3, PPP6C, OASL, MEF2A, PELI1, KIF1B, MOSPD1, GSTK1, TMBIM4, CDS1, PIGK, PROSER2, CCN1, PDSS2, DYSF, GSTO2, USF3, RAB11A, SRI, AK5, ERO1A, LRRC8C, NFIA, HMGCS1, SH3RF2, API5, C11orf96, TGFBI, SLF1, GBP1, RACGAP1, GXYLT1, CHST3, AKIP1, DCP2, GRK5, VDR, GLUL, ST6GAL1, FERMT2, FN1, TCF7, HSPE1-MOB4, TSPAN2, SLFN11, KIF2A, TMED4, MAP3K14, AMIGO2, MTMR2, INSR, ZBTB1, CCDC50, CAMK2D, BEX3, ZFP36L2, OCLN, SIN3A, ADAM12, TENT5A, PPP2R3A, ARMCX6, KRT222, H4C5, NFIB, CMPK1, TSTD1, DTX4, ATMIN, CD109, RBM24, SMAD7, APOBEC3B, TJP1, LIFR, GNA13, ZFP1, SNX21, FRAS1, CCDC18, GID4, ALAD, MNX1, RGPD2, PPM1K, MSANTD4, GON7, F2RL1, USP11, SERF1B, GAL, FGF1, TRAPPC4, DST, SNAPIN, GCOM1, TMEM183A, BORCS7, FAM234B, BTBD7, TM4SF18, CALM1, PPP2CA, HLA-B, GMFG, SERPINA5, DNAAF9, SPAG1, ZC3H14, NCAPG, PID1, SKP2, MSLN, BICC1, PGM2L1, BCAP29, TUBB2A, RGPD6, MAT2B, CENPN, GDF15, MYL12B, B4GALT4, PRKAB2, VGLL3, NLN, CRYL1, TRIM14, ADORA2A, DHX58, STAMBPL1, XPO4, ARFGAP2, GPR143, LRRCC1, BMP1, HERPUD1, CAPNS1, DNAJC6, PPP2R1B, H4C8, SERPINI1, MATCAP2, AKAP9, RGPD8, RTN4, LONP2, FGD4, TAX1BP1, EXOG, BMP4, ZNF280C, NLK, DDAH1, LAMTOR1, NEURL1B, KLF3, GFPT1, S100P, DDIT4, PGPEP1, TRIM6-TRIM34, SNAPC3, KHNYN, DCAF8, BID, GIT2, RGS3, ZWINT, HYLS1, CFL2, STARD4, FEN1, SIX4, COL17A1, ENDOD1, SLC38A6, MTMR11, CTPS1, MBNL1, RHNO1, FCMR, CCDC88A, AKAP12, PSMB9, CENPU, FBXL16, APOBEC3A_B, PSME2, RETREG2, HSD17B11, RECK, LAPTM5, RASD1, RAB22A, DTX3L, CCDC9B, RPL31, NSD2, TAPBPL, KRT17, SORL1, SLC9A7, B4GALT1, H4C12, CLDN4, E2F5, PAPOLA, LCN2, DYRK2, DNM1L, GPCPD1, ARHGEF16, PURB, CCNB1, ARHGAP35, RPL13A, OGFRL1, PDE4DIP, SIPA1L2, EZH2, SIMC1, PIR, PCLAF, CDC45, PARN, PCM1, FZD4, MOB3C, DEPTOR, CTNNBIP1, FILIP1L, HNMT, SH3KBP1, MAP3K12, COL6A1, FAIM, HFE, SCD, TPM1, DHX40, DDIT3, F8, RPS23, FLNB, ARHGAP22, NECTIN2, TDG, ANXA8, CRISPLD2, MET, SLC8A1, TGFB1I1, MARCHF4, USP33, KCND2, SEMA3F, BHLHE41, EDIL3, MRRF, LOC102724197, BUD23, MECP2, MX1, SOX9, ARHGAP1, NIPA1, ZMYM3, IGFBP6, AKR1C1, NFE2L1, KIAA0408, TLR3, TCEAL8, SAA2, PAIP1, PRKCE, TMEM54, BIRC3, CCP110, UGT2B7, MME, MED31, ARLN, POLD2, ELL2, TCEAL1, IFI35, JOSD1, IFFO1, CADPS2, PHF23, SLC2A3, SMARCC2, MACROD2, RFC5, P2RX4, KRCC1, CDH2, MAP1LC3B, NUP98, PEG10, CD46, SOD2, KDM3A, SDHA, NOCT, ENC1, TSPAN13, RPL10, ALDH9A1, FBXO27, ANKHD1, PAK6, CYB5B, SNAI2, PDGFA, FUT8, IGFBP4, TRIB2, SPATS2L, DHRS3, TET1, SNAPC1, TIMP3, NEU1, PGRMC2, CCN2, MMP7, CCNG2, SLC16A6, DHRS4L2, RUNX2, MFSD12, ATPSCKMT, IFT74, OPRL1, FAM111A, PDCD6IP, OCRL, ADGRV1, APOL6, ACOT1, TMSB15B, DDX5, CDC42EP4, YPEL2, CPE, KCTD18, UBE2B, FAM43A, ZC3HAV1, PAFAH1B3, PLEKHA2, KIF14, SDC1, TMEM50A, NR3C2, SQLE, RBMS2, CIRBP, NASP, ARHGAP19, SERPINE2, PCYOX1, AHNAK2, IQCK, ATP6V1C1, FAM111B, TNFRSF21, TGFBR2, SH3BGRL, KLHL28, ZNF138, CYP2U1, SESN2, CEP164, ZDHHC16, ERRFI1, FIRRM, CAVIN3, BRWD1, RAB26, LZIC, NANOS1, ANKRD46, TMEM139, PTPRN2, PRAF2, COLEC10, GSK3B, FBXL17, NPPB, CDK19, SLC39A10, FST, CEBPG, SLC25A12, GDAP1, SCCPDH, E2F8, PPP4R4, NETO2, NPTN, JAG1, IFRD1, KDM7A, CALM2, RUMY2, GADD45B, LRPPRC, AP1S2, CTH, ZBTB20, STAG1, DICER1, CALM3, FOXL2NB, SLCO4A1, BTG1, COL1A1, IL18, SPC24, LIPH, NIN, YIPF5, RMND5A, PDCD6, AMPD3, IFI16, PLAAT4, SIGLEC15, INS-IGF2, ZNF706, VANGL1, IRF1, KIF15, OAS2, H4C6, RNF44, CASP4, RBBP9, COMMD6, GPR158, FAM171B, EPHX4, EMC1, ATXN3, SEC24A, TCAIM, HIF1AN, IRF9, RAB42, VPS35L, C11orf58, MKI67, PTK2B, CA2, TTL, TACSTD2, FBXO28, PYCARD, SLC35F6, ZNF33B, SAMTOR, IL1RAP, H4C1, SOAT1, LRIG3, IGSF3, UBE2F, STX3, SERPINE1, EIF4EBP2, SERPINB5, SEMA3C, CLMP, GRB10, IL11, MDC1, REEP3, ZSCAN26, HCAR2, XDH, ITGAV, FAT1, TNFRSF19, TMEM45A, BRI3BP, RIMKLB, SH3YL1, NMB, PTGER2, AIDA, GTF3C6, CCNE2, ETV1, PSD4, MKNK2, H4C4, PLA2G15, LCP1, EPG5, CHD6, MAT2A, IFI44, SYNE3, CDK4, ZG16B, ARID3A, NEK6, SH3RF3, GIMAP2, LPGAT1, CHST11, KIAA1143, MAPK13, CRNKL1, NCEH1, TMEM64, PKIA, RAC2, STAU2, RNF213, CASTOR1, RGPD3, VMA21, HSPE1, SLAIN2, FKBP9, ADAM19, HAPSTR1, LTAP1, NQO1, CLEC2B, CAMK2N1, TFPI2, GGTLC1, MKRN1, LAMA3, TGFB1, RSF1, TMEFF1, ARHGDIB, SH2D3A, DPY19L1, DPP7, REEP2, PRTFDC1, NR2F2, GALM, CLEC2D, GRPEL2, JUP, GCC2, ADGRG6, CBFB, ARL4A, RANBP17, FSTL1, ATP6V0E1, AGPS, COL5A2, OAS1, QKI, CEP126, AVL9, IGF2, GBP2, TNFSF9, RIOK1, RDH11, IFIH1, STRIP2, DUSP16, IREB2, ARMH3, VPS50, RRP1B, SAMD8, SPX, LAMC1, CYLD, HACD4, GDA, CIP2A, PPM1A, IGFBP3, GGTLC2, ST3GAL1, NF1, SAMD9, KLHL13, PTPRF, SUN2, SLC2A6, EHF, GPR39, TWF1, MTCL3, IFIT5, EBI3, ADRB1, HMGCR, LAP3, RCN2, MAP7D3, SIRPD, SERPINA6, DAPK3, CFAP300, SESTD1, KCNJ14, TEP1, LRRC75B, DCBLD2, SKA2, LIPG, FEZ2, OXTR, ZNF385B, FYCO1, SAA1, AGTPBP1, ADAMTS1, AHR, ARG2, IFNAR1, SNX4, PDE4D, LARP6, CERCAM, F11R, TAGLN, IGF2BP3, SLAIN1, ITGB8, AGPAT5, FMR1, TSHZ1, IFNAR2, PAX8, TIMELESS, TP53I3, AGO1, SPOPL, ABLIM3, SLC41A2, CHURC1, IER3IP1, ZNF805, FZD5, ST6GALNAC6, EID3, MDFIC, PDZD11, SOD1, EPS8, SLC16A12, TXNIP, PARD3, HSPA5, SOCS3, ABTB3, DENND3, SSH1, BBC3, SYNE2, MDM2, AKAP11, EML1, H4C3, OSBPL1A, NOP53, NEGR1, SLC26A2, HBEGF, PTGS2, ARAP2, DPH3, BMF, EGFL7, KLHL27, UBXN6, SLC1A5, NRG1, PAFAH1B1, MNS1, DEK, WLS, PTX3, PRKAA1, CYP1B1, RNF103-CHMP3, TRIM4, HAS3, ARHGAP29, CYB5R4, PTPRK, INHBA, TMEM144, SCRN2, ARL4C, ZNF219, ZFHX4, CNOT6, CKAP2, UBE3B, PLEKHA6, PAPPA, AADAC, STMN3, TM6SF1, NDUFAF3, EPC2, HDAC8, CCDC85C, PLXND1, CEP68, ACTL6A, SGK1, TUBB4B, HK2, GALNT12, TPP1, CHD3, MTCH2, SCARF1, MEOX1, CYBRD1, MANSC1, AP1G2, HEXIM1, MRPL17, PNRC1, PHF11, SERPINH1, YOD1, DCPS, APPBP2, SNX18, SEL1L3
